Paper: PMC9034868
Gene lists read by software from the paper's tables and supplementary files (Rummagene). Names were converted to human gene symbols, whatever the organism studied; row order is not kept.

Column: rmhp-15-727.nxml--The_Principal_Component
Caption: The 7 principal components extracted from the 24 original output indicators were shown in **Table 2**  The 7 Principal Components Extracted from the 24 Original Output IndicatorsF1F2F3F4F5F6F7
Genes (5): ATP5PF F2 F3 F5 F7
